Paper: PMC12763939
Source: Rummagene, which extracts columns of genes from supplementary tables. Genes are given as human symbols even where the study used another organism, and not in the table's order.

Column: 13287_2025_Article_4825.nxml-Table_1-Gene
Genes (15): SCN2A, KLF1, AHSP, BCL11A, GYPA, TFRC, EPOR, HBE1, ALAS2, GATA2, GATA1, HBZ, ALAS1, RUNX1, HBB
